Paper: PMC6382322
Source: Rummagene, which extracts columns of genes from supplementary tables. Genes are given as human symbols even where the study used another organism, and not in the table's order.

Column: 1678-7757-jaos-27-e20180316.nxml--Unnamed_0
Caption: at T1 but were presented as healthy at T2 were in the GTP group (**Table 4**)  Comparison of biomarker concentrations (pg/ml) in the individuals in the GTP groups with healthy implants diagnosed at final exam(T2)IL-1IL-10TNF-αTGF-βMMP-2RANKOPG
Genes (5): IL10 IL1B MMP2 TNFRSF11A TNFRSF11B
